Paper: PMC13790014
Source: Rummagene, which extracts columns of genes from supplementary tables. Genes are given as human symbols even where the study used another organism, and not in the table's order.

Column: Table_1.docx-3-Item_No
Genes (7): CA1, CA2, CA3, CA4, CA5A, CA6, CA7
